Paper: PMC8238333
Gene lists read by software from the paper's tables and supplementary files (Rummagene). Names were converted to human gene symbols, whatever the organism studied; row order is not kept.

Column: medi-100-e24691.nxml--Gene
Caption: sample collection, genomic DNA was extracted from peripheral blood samples (3 ml) of II-6, II-**1**  Details of hereditary deafness gene panelPTPRQPDE1CGJB3GJB2GJB6MYO7AMYO15ASLC26A4TMIETMC1TMPRSS3OTOFATP2B2CDH23GIPC3STRCUSH1COTOGTECTAOTOAPCDH15RDXGRXCR1GAB1TRIOBPCLDN14MYO3AWHRNCDC14AESRRBESPNMYO6HGFILDR1ADCY1CIB2MARVELD2COL11A2PDZD7PJVKSLC26A5LRTOMTDCDC2LHFPL5S1PR2PNPT1MSRB3SYNE4LOXHD1HARS1PAX3MITFSNAI2SOX10EDNRBEDN3TYREYA1SIX5KCNQ1KCNE1JAG1CACNA1DCOL2A1ABHD12TRMUGATA3SLC4A11CD151TUBB4BATP6V1B1RPGRDLX5BSNDFGF3HOXA2DNMT1SLITRK6MYH14ITM2BNOGMAFDCAF17UBR1LRP2PLOD3CLCNKACLCNKBAP1S1MAFBPRPS1SERAC1RNASET2EFTUD2DIAPH3WFS1PHYHTCOF1POLR1DPOLR1CMASP1FGFR2FOXC1ACTBPEX6BRAFDDR2PCGF2TMEM67PIEZO1ALG12SUCLA2DGUOKSRP72TFAP2AFGFR3ABHD5CHD7CHRNGFGFR1PROKR2ALX3MANBAHSD17B4ASPABTDBCS1LANKHGJA1KITNF2HOXB1XPAERCC3ERCC2GPC4ORC1DMP1ERCC8NFIXGALCPEX7NDUFS4DNAI1POLGFANCD2FANCCFANCAFANCEPTPN11SLC9A1GATA2MAN2B1ALG11NOTCH2ACOX1ZBTB20NDRG1ELOVL1SPECC1LHTRA2TPRKBMYSM1COL1A1COL1A2SP7ERCC6KYNUSOSTMGPGALEACTG1PDSS1LAMB1ATP6V1B2THRBCHCHD10GRHL2ENPP1SNAP29CHST3INF2SPTLC1PIGATWNKST3GAL5ARSLRMND1ATRXPTH1RFTOGLIS3PTRH2NEFLNLRP12NUP188PMM2PNKPRERETMTC2RPS23SCARB2OTORNINCOQ7IFNLR1RAI1SLITRK5TBL1XSYNGAP1PARK7ACY1PANX1TRPV4CHD4MRPS2MPDZDMBX1PLS3SOS1SNX14SLC35A2HERC2GLI3EXOSC2PHGDHB3GALNT2MANFZBTB24MFN2EEF1AKNMTCKMT2APODRESTCCSCEMIPCLUFBXO2GJB4GJC3LHFPL6LRP1MIASOX2SPANXCMYH7BOBSCNPRKCBGRM7ZANLRIG3NEFHACAN
Genes (245): OTOGL, OPA1, COCH, DMXL2, ATP6V1B2, ARSB, GJB3, MPZ, TGFB1, GRHL2, SF3B4, P2RX2, DIAPH1, BCAP31, GSTP1, SIX1, COL4A5, MITF, POU4F3, DDX11, MBTPS2, DNAH2, LRIG1, RRM2B, EYA4, HSD17B10, LARS2, HARS2, HUWE1, LAMA2, WFS1, IARS2, SIK3, TWIST1, PHEX, SLC44A4, HIVEP1, SPNS2, SERPINB6, SLC17A8, FGFR3, TSPEAR, EYA1, PBX1, FGFR2, TXNL4A, CDH23, EDNRB, COL2A1, NTN1, NARS2, TJP2, PMP22, WAC, TPRN, MRPS7, CD164, PNPT1, MET, MARS2, USH1G, SALL1, RUNX2, HOMER2, RIPOR2, SOD2, MAP3K7, EPS8L2, CDK10, SPTBN4, COL4A6, ERAL1, MYO6, ACTG1, CEP250, ARSG, KRT17, CDK5RAP2, MYH9, MAPRE2, AFG2A, COL4A4, EPS8, NOG, SGPL1, CDC14A, AMER1, ESPN, ROR1, KIF5A, MYO1F, TNFRSF11A, GREB1L, TBX22, CLPP, CLRN1, GPC3, GJB1, CEP78, SLC7A8, SLC52A3, CCDC50, PEX5, GRXCR2, MPZL2, TYMP, MCM2, CDK20, CEACAM16, CHSY1, CHD7, PTPRQ, RFT1, COL9A2, COL11A2, KARS1, SLC52A2, HCCS, GPSM2, NEDD4, HSD17B4, TNC, MYO1A, ELMOD3, LRP5, CISD2, BDP1, PEX1, SH3TC2, PITX2, BCS1L, TCIRG1, KCNJ10, TBL1Y, PIGL, SLC33A1, USH2A, ALMS1, MAP2K2, GDF6, DSPP, BSND, PDZD7, CIB2, PRDM5, IGF1, COL4A3, TMPRSS5, GJB2, COQ2, RNF13, SLC19A2, DHDDS, TNFRSF11B, CRYM, SEMA3E, TIMM8A, TINF2, ADGRV1, ACO2, PAX3, FRAS1, ATP1A3, PEX12, DNA2, MYO1C, MED12, TBC1D24, SLC12A1, WHRN, AARS1, POLD1, SLC22A4, SMPX, SELENOI, ACVR1, SLC29A3, ESRP1, PCDH15, RPS6KA3, COL9A1, FLNB, GSDME, TCF21, TK2, TRMT10C, SQSTM1, TWNK, POU3F4, SALL4, SUMF1, WBP2, SMAD4, CAPN5, CLIC5, STAG2, CABP2, CATSPER2, TMEM132E, FOXI1, SPINT2, USH1C, CASK, VPS33B, DUOX2, GJB6, FGF10, PPP1R15B, OSBPL2, ATP1A2, PIGB, COL11A1, GRAP, TIAM1, GPRASP2, C1QBP, PRPS1, VDR, PSMD12, PIK3R1, MYCN, MYH14, COL9A3, FLNA, NLRP3, KCNQ4, AIFM1, MYO7A, TTR, FITM2, CDKN1C, TMC1, TIMMDC1, NDP, DIABLO, MICOS13, KITLG, PPIP5K2, LHX3, AMMECR1, COQ6, SDHD, DIPK2B, TECTA, VPS13B

Column: medi-100-e24691.nxml--Gene_1
Genes (253): PIEZO1, PTPRQ, ZBTB24, CDC14A, CLCNKA, ESRRB, EYA1, DLX5, MSRB3, SLITRK6, PNKP, CCS, PDSS1, TRPV4, AP1S1, PAX3, TYR, HARS1, PJVK, OTOF, FANCD2, DIAPH3, PTH1R, LAMB1, TUBB4B, CHCHD10, ST3GAL5, SLC4A11, CHST3, ERCC8, COL1A2, TMC1, DCDC2, MAFB, NLRP12, CHRNG, IFNLR1, SCARB2, GALE, ASPA, BRAF, PRKCB, GJB3, ERCC2, REST, GRM7, MRPS2, PTRH2, PCGF2, ENPP1, NOTCH2, NUP188, EXOSC2, NDUFS4, PDZD7, TMEM67, NEFH, MGP, SPANXC, PLOD3, GJB4, SOX2, PNPT1, SOX10, MYSM1, OTOG, ATP6V1B2, PHYH, LHFPL5, MYO7A, ESPN, TPRKB, ACAN, ADCY1, BCS1L, XPA, NDRG1, DMP1, ZBTB20, MARVELD2, FTO, SOS1, FANCA, MYO3A, LRIG3, SP7, DCAF17, TBL1X, B3GALNT2, LRTOMT, RAI1, GRHL2, GATA2, CLU, GJB2, INF2, RPGR, RDX, DNMT1, MAF, DNAI1, CACNA1D, MASP1, ATP6V1B1, EDNRB, OBSCN, GRXCR1, ACTB, CIB2, COQ7, TMIE, ACOX1, LRP1, OTOA, CKMT2, MANF, ACTG1, SYNE4, COL1A1, SPECC1L, TMPRSS3, DDR2, SNX14, FGF3, PEX6, ATP2B2, LRP2, METTL13, HOXA2, ACY1, MYO15A, NOG, ALX3, WFS1, SRP72, GIPC3, FGFR1, THRB, COL11A2, HGF, GALC, PTPN11, FBXO2, NIN, PLS3, RNASET2, MAN2B1, FGFR2, ITM2B, DMBX1, SLC9A1, KCNE1, GJC3, PEX7, TFAP2A, GLIS3, TCOF1, GATA3, TRMU, MYH7B, SPTLC1, UBR1, POLR1D, SNAP29, POLR1C, PCDH15, SYNGAP1, MITF, CDH23, MPDZ, RPS23, LHFPL6, MANBA, MYH14, PHGDH, HTRA2, PMM2, SERAC1, KCNQ1, FANCC, JAG1, OTOR, SIX5, GLI3, COL2A1, DGUOK, NF2, SUCLA2, EFTUD2, ABHD12, BSND, SLC26A5, GJB6, RMND1, WHRN, FANCE, CHD4, GJA1, POLG, CLCNKB, HERC2, ARSL, EDN3, PDE1C, APOD, ANKH, USH1C, BTD, TECTA, ZAN, TRIOBP, PARK7, PRPS1, NFIX, PIGA, MYO6, ABHD5, HSD17B4, ELOVL1, ALG11, TWNK, FGFR3, TMTC2, ILDR1, SLC35A2, CD151, RERE, KIT, ERCC6, S1PR2, FOXC1, ALG12, CLDN14, SNAI2, NEFL, PANX1, MFN2, GAB1, ORC1, MIA, ERCC3, ATRX, GPC4, SOST, SLC26A4, LOXHD1, CHD7, SLITRK5, HOXB1, KYNU, CEMIP, STRC, PROKR2
